Paper: PMC2686686
Gene lists read by software from the paper's tables and supplementary files (Rummagene). Names were converted to human gene symbols, whatever the organism studied; row order is not kept.

Column: 1755-8417-2-2-S1.doc-0-Upregulated_in_affecteds
Caption: Several pathways were significantly differentially expressed between control and HLS cells (see Figure **1**)  Additional file 1Table S1. Differentially expressed genes in HLS  Click here for file
Genes (32): ADAMTS1, AK3, ARHGAP22, ARRDC4, CCND1, CFLAR, DUSP6, ETV5, FAM107B, FGF5, FN1, GLRB, HPCAL1, KRTAP1-5, MAP3K5, MEGF6, PDGFA, PGK1, PRKX, PTGS2, RAB3B, RAPH1, RORA, SERPINE1, SPOCK1, SPRY2, STARD13, THBS1, TIPARP, TXNIP, WNT5A, ZEB1

Column: 1755-8417-2-2-S1.doc-0-Downregulated_in_affecteds
Caption: Several pathways were significantly differentially expressed between control and HLS cells (see Figure **1**)  Additional file 1Table S1. Differentially expressed genes in HLS  Click here for file
Genes (34): ACAT2, BACH2, C1QTNF5, CYYR1, DHCR7, DOCK1, EPHA3, EPSTI1, FABP5, FADS2, FGFR2, FKBP5, GBP1, GLIPR2, GPC4, HMGB3, HMGCS1, INSIG1, LARGE1, LDLR, MN1, MX1, MYH10, NRP2, PAFAH1B3, PEG10, PRXL2A, SCD, SEPTIN6, SNX8, SPON2, SRSF1, WDR18, ZNF503
